Source: Rummagene, which extracts columns of genes from supplementary tables. Genes are given as human symbols even where the study used another organism, and not in the table's order.

Genes (1628): A1BG, A2M, AADAC, AAMDC, ABCC3, ABHD17C, ABHD2, ABRACL, ACADVL, ACAT1, ACAT2, ACOT13, ACP1, ACSL4, ACTB, ACTG1, ACTL6A, ACTN1, ACTR3, ACYP1, ADAM28, ADAM9, ADGRG1, ADGRG6, ADH1C, ADH5, ADI1, ADRM1, AFP, AGMO, AGPAT1, AGPAT2, AGR2, AGR3, AGT, AHCY, AHCYL1, AHNAK2, AHSG, AIF1, AIG1, AIMP1, AIMP2, AK4, AK6, AKR1A1, AKR1B10, AKR1C1, AKR1C2, AKR1C3, AKR1C4, AKR7A2, ALB, ALDH1A1, ALDH2, ALDH3A2, ALDOA, ALG3, ALG5, ALG8, ALKBH2, ALYREF, AMBP, AMN, ANAPC11, ANAPC15, ANG, ANGPTL3, ANGPTL8, ANKRD36C, ANLN, ANP32A, ANP32B, ANP32E, ANXA10, ANXA2, ANXA3, ANXA4, ANXA5, AOPEP, AP1M2, AP1S1, AP2M1, AP2S1, APEX1, APLP2, APOA1, APOA2, APOB, APOC1, APOC3, APOE, APOH, APOM, APP, APRT, AQP5, ARHGAP11A, ARHGAP11B, ARHGEF39, ARL1, ARL14, ARL2, ARL6IP1, ARL6IP4, ARMC1, ARPC1A, ARPC1B, ARPC3, ARPC5, ARPC5L, ASF1B, ASGR1, ASGR2, ASL, ASPH, ASPM, ASRGL1, ASS1, ATAD2, ATAD5, ATF3, ATL3, ATOX1, ATP1B1, ATP23, ATP2A2, ATP5F1A, ATP5F1B, ATP5F1C, ATP5F1D, ATP5IF1, ATP5MC1, ATP5MC2, ATP5MC3, ATP5ME, ATP5MF, ATP5MG, ATP5MJ, ATP5MK, ATP5PB, ATP5PD, ATP5PF, ATP5PO, ATP6V0B, ATP6V1C1, ATP6V1F, ATRAID, ATXN10, AURKA, AURKAIP1, AURKB, AZGP1, BAG2, BAIAP2L1, BANF1, BARD1, BCAP29, BCAP31, BCHE, BCL2L12, BEX3, BIRC5, BLOC1S1, BLVRB, BNIP3, BOLA3, BOP1, BRCA1, BRCA2, BRCC3, BRI3, BRI3BP, BRK1, BSG, BST2, BTF3L4, BUB1, BUB1B, BUB3, BZW2, C12orf75, C19orf33, C1GALT1C1, C1QA, C1QBP, C1orf35, C2, C21orf58, C3, C4BPB, C8G, C9orf40, CALD1, CALM2, CALM3, CALR, CALU, CAMK2N1, CANX, CAPG, CAPN8, CAPRIN1, CARHSP1, CAV2, CAVIN3, CBR1, CBX1, CBX3, CBX5, CCAR1, CCDC124, CCDC167, CCDC25, CCDC34, CCDC50, CCHCR1, CCN2, CCNA2, CCNB1, CCNB1IP1, CCNB2, CCND1, CCNE2, CCNF, CCT2, CCT3, CCT5, CCT6A, CCT7, CCT8, CD151, CD164, CD24, CD2AP, CD302, CD320, CD59, CD63, CD68, CD9, CDC123, CDC20, CDC25B, CDC42EP1, CDC42EP5, CDC45, CDC6, CDCA2, CDCA3, CDCA4, CDCA5, CDCA7, CDCA8, CDH1, CDK1, CDK4, CDKN2A, CDKN2D, CDKN3, CDT1, CEACAM5, CEACAM6, CENPA, CENPE, CENPF, CENPH, CENPK, CENPM, CENPN, CENPQ, CENPU, CENPV, CENPW, CEP152, CEP55, CEP57L1, CERS6, CES1, CETN2, CFB, CFH, CFHR1, CFI, CFL1, CFTR, CHAF1A, CHCHD1, CHCHD10, CHCHD2, CHCHD5, CHEK1, CHPT1, CIAO2A, CIP2A, CISD1, CISD2, CISD3, CIT, CKAP2, CKAP2L, CKAP4, CKAP5, CKLF, CKS1B, CKS2, CLDN1, CLDN10, CLDN2, CLDN3, CLDN4, CLDN7, CLGN, CLIC1, CLNS1A, CLSPN, CLTA, CLTB, CLTC, CLU, CMAS, CMPK1, CMSS1, CNIH4, CNN3, CNPY2, COA3, COA4, COA5, COA6, COASY, COL17A1, COMMD4, COMT, COMTD1, COPE, COPRS, COPS5, COPZ1, COX17, COX5A, COX5B, COX6A1, COX6B1, COX6C, COX7A2, COX7A2L, COX7B, COX8A, COXFA4, COXFA4L3, CP, CPB2, CPNE3, CRB3, CRELD2, CRYZ, CSE1L, CSNK2A1, CSNK2B, CST3, CSTA, CSTB, CTHRC1, CTNNA1, CTNND1, CTSB, CTSD, CTSE, CTSH, CTSZ, CTTN, CUEDC2, CXADR, CXCL17, CXCL2, CXCL3, CXCL5, CXXC5, CYB5A, CYC1, CYP2D6, CYP3A5, CYSTM1, DAB2, DAD1, DBI, DCAF13, DCAF7, DCK, DCTN2, DCTN3, DCTPP1, DCUN1D5, DDAH1, DDR1, DDT, DDX39A, DECR1, DEFB1, DEK, DENR, DEPDC1, DEPDC1B, DEPP1, DGAT1, DGCR6L, DHCR24, DHFR, DHRS4, DHRS4L2, DHX15, DHX29, DIAPH3, DKC1, DLGAP5, DMKN, DNAJB11, DNAJC15, DNAJC19, DNAJC22, DNAJC9, DNMT1, DNPH1, DPM1, DPY30, DRD4, DSCC1, DSG2, DSN1, DSP, DST, DSTN, DTL, DTYMK, DUOX2, DUSP23, DUSP9, DUT, DYNC2I2, DYNLT2B, E2F1, E2F5, E2F8, EBAG9, EBNA1BP2, EBP, EBPL, ECE2, ECH1, ECHS1, ECI1, ECM1, ECT2, EEF1B2, EEF1E1, EFNA1, EHF, EID1, EIF1AY, EIF2AK1, EIF2S2, EIF3E, EIF3H, EIF3L, EIF4EBP1, EIF4G1, EIF5A, EIF6, ELAVL1, ELF3, ELOB, ELOC, EMC9, EMP1, EMP2, ENAH, ENO1, ENOPH1, ENOSF1, ENY2, EPCAM, EPRS1, EPS8, ERBB3, ERG28, ERGIC3, ERH, ERLEC1, ERO1A, ERP29, ESCO2, ESD, ESRP1, ETFA, ETFB, ETHE1, EXOSC4, EXOSC8, EZH2, F2, FABP1, FABP5, FADS1, FAH, FAM111A, FAM111B, FAM114A1, FAM120A, FAM162A, FAM3C, FAM3D, FANCD2, FANCI, FANCL, FAT1, FBL, FBP1, FBXO5, FCGRT, FDFT1, FDPS, FEN1, FERMT1, FGA, FGB, FGG, FGL1, FH, FIBP, FIS1, FKBP10, FKBP1A, FKBP2, FKBP3, FLOT1, FN1, FNBP1L, FNDC3B, FNIP2, FOXA3, FOXM1, FST, FTL, FXYD1, FXYD2, FXYD3, GABRP, GADD45GIP1, GAGE2A, GAMT, GAPDH, GATM, GC, GCA, GCHFR, GCLM, GCNT3, GCSH, GDF15, GDI2, GEN1, GET3, GFUS, GGCT, GGH, GGT1, GINS2, GJB1, GLO1, GLRX2, GLRX3, GLRX5, GMDS, GMNN, GMPS, GNG12, GNG5, GNPNAT1, GOLIM4, GOLM1, GON7, GOT1, GOT2, GPAA1, GPC3, GPN3, GPRC5A, GPRC5C, GPSM2, GPX1, GPX2, GPX3, GRHPR, GRINA, GRN, GSDMD, GSN, GSTO1, GSTP1, GSTZ1, GTF2I, GTSE1, H1-0, H1-2, H1-3, H1-4, H1-5, H2AC12, H2AC14, H2AC20, H2AJ, H2AX, H2AZ1, H2AZ2, H3-3A, H4C3, HACD2, HACD3, HACL2, HADH, HADHA, HAT1, HAUS1, HDAC2, HDGF, HEBP2, HELLS, HES1, HIKESHI, HINT1, HINT2, HIRIP3, HJURP, HLA-DRA, HLA-DRB5, HLTF, HMGA1, HMGB1, HMGB2, HMGB3, HMGCS1, HMGN1, HMGN2, HMGN3, HMGN5, HMMR, HMOX1, HNMT, HNRNPA3, HNRNPAB, HNRNPD, HNRNPF, HNRNPR, HOOK1, HP1BP3, HPF1, HPRT1, HPX, HRG, HSBP1, HSBP1L1, HSD17B10, HSD17B11, HSD17B12, HSP90B1, HSPA14, HSPA4L, HSPA9, HTATIP2, HYI, IARS1, ICAM1, ID1, IDH1, IDH2, IER3, IER3IP1, IFI27, IFI27L1, IFI6, IFITM3, IFNGR2, IFT25, IGF2, IGF2BP2, IGFBP1, IGFBP2, IL13RA1, ILF2, IMP4, IMPA2, IMPDH2, INAVA, INF2, INSR, IPO5, ISOC2, ITGA2, ITGA6, ITGAV, ITGB1, ITGB1BP1, ITGB3BP, ITGB4, ITGB5, ITGB6, ITIH2, ITPRID2, JAG1, JPT1, JUP, KCNE3, KDELR1, KDELR2, KDELR3, KGD4, KHDRBS1, KIF11, KIF14, KIF15, KIF18A, KIF20B, KIF22, KIF23, KIF2C, KIF4A, KIFC1, KLF4, KLF5, KLK11, KNG1, KNL1, KNSTRN, KNTC1, KPNA2, KPNB1, KRT17, KRT18, KRT19, KRT6B, KRT7, KRT8, KRTCAP3, KYNU, LACTB2, LAD1, LAGE3, LAMA3, LAMB3, LAMC2, LAMP2, LAMTOR1, LAMTOR2, LAPTM4A, LAPTM4B, LBP, LBR, LCN2, LDLR, LEAP2, LGALS1, LGALS3, LGALS3BP, LGALS4, LGMN, LGR4, LIG1, LIMA1, LIPH, LMAN1, LMAN2, LMNB1, LMO7, LRG1, LRPPRC, LRR1, LRRC28, LSM2, LSM3, LSM4, LSM5, LSM7, LSR, LTBR, LY6D, LY6E, LYPLA1, LYRM4, LYZ, MACROH2A1, MAD2L1, MAD2L2, MAGEF1, MAGOHB, MAGT1, MAL2, MALSU1, MANF, MARCKS, MARCKSL1, MASP1, MCFD2, MCM10, MCM3, MCM4, MCM5, MCM6, MCM7, MCTS1, MCUR1, MDH1, MDH2, MDK, MEA1, MELK, MELTF, MEST, METTL5, MGAT4B, MGLL, MGMT, MGST1, MGST2, MGST3, MIA, MICOS10, MICOS13, MIF, MIS18A, MIS18BP1, MISP, MKI67, MKKS, MLEC, MLPH, MMAB, MMADHC, MMP7, MMS22L, MND1, MOCS2, MORF4L2, MPC1, MPC2, MPLKIP, MPST, MPZL1, MRPL11, MRPL12, MRPL13, MRPL14, MRPL15, MRPL16, MRPL17, MRPL21, MRPL22, MRPL23, MRPL27, MRPL28, MRPL3, MRPL34, MRPL35, MRPL37, MRPL4, MRPL40, MRPL42, MRPL47, MRPL51, MRPL52, MRPL55, MRPL57, MRPS10, MRPS11, MRPS12, MRPS15, MRPS16, MRPS18A, MRPS18B, MRPS18C, MRPS21, MRPS23, MRPS26, MRPS33, MRPS34, MRPS35, MSLN, MSMO1, MSRB2, MST1, MT2A, MTCH2, MTFR1, MTFR2, MTHFD1, MTHFD2L, MTHFS, MTLN, MTTP, MTUS1, MTX1, MTX2, MUC1, MUC13, MUC5AC, MUC5B, MVB12A, MXD3, MYBL2, MYDGF, MYH14, MYL6B, MYO6, MYOF, MZT1, MZT2A, MZT2B, NAA10, NAA20, NAA38, NABP2, NAE1, NAP1L1, NARS1, NASP, NAXE, NBN, NCAPD2, NCAPD3, NCAPG, NCAPG2, NCAPH, NCKAP1, NCOA4, NDC1, NDC80, NDN, NDUFA1, NDUFA11, NDUFA12, NDUFA13, NDUFA2, NDUFA6, NDUFA7, NDUFA8, NDUFAB1, NDUFAF3, NDUFAF8, NDUFB1, NDUFB10, NDUFB11, NDUFB2, NDUFB3, NDUFB4, NDUFB5, NDUFB6, NDUFB7, NDUFB9, NDUFC1, NDUFC2, NDUFS2, NDUFS3, NDUFS4, NDUFS6, NDUFS8, NDUFV1, NDUFV2, NECTIN2, NEDD8, NEIL3, NEK2, NELFE, NENF, NET1, NFYB, NHP2, NID1, NIPSNAP1, NIT2, NME1, NME4, NNMT, NONO, NOP10, NPC2, NPDC1, NPM1, NPM3, NPTN, NPW, NQO1, NR1H4, NR2F1, NR2F2, NR2F6, NRM, NSD2, NSL1, NT5E, NTPCR, NTS, NUCB2, NUCKS1, NUDC, NUDCD2, NUDT1, NUDT21, NUDT5, NUDT8, NUF2, NUP107, NUP37, NUPR1, NUSAP1, NUTF2, OCIAD1, OCLN, OLA1, ORC6, ORM1, ORM2, OSTC, P4HB, PA2G4, PAFAH1B3, PAH, PAICS, PARK7, PARP1, PARPBP, PAWR, PBK, PCBD1, PCBD2, PCBP2, PCDH1, PCK2, PCLAF, PCNA, PCSK1N, PDAP1, PDCD5, PDCD6, PDIA3, PDIA4, PDIA6, PDLIM1, PDZD11, PDZK1IP1, PEBP1, PEG10, PERP, PFDN6, PFKL, PFN1, PGAM1, PGK1, PGLS, PGM1, PGP, PGRMC1, PGRMC2, PHB1, PHB2, PHF19, PHGDH, PHLDA2, PHPT1, PIGR, PIK3C2G, PIMREG, PIN1, PIN4, PIR, PKDCC, PKIB, PKM, PKMYT1, PKP3, PKP4, PLA2G10, PLG, PLIN3, PLK1, PLOD2, PLPP2, PLS1, PLS3, PLSCR1, PLXNB2, PMVK, PNKD, POC1A, POLD2, POLD3, POLDIP2, POLE4, POLQ, POLR2F, POLR2G, POLR2H, POLR2I, POLR2J, POLR2K, POLR2L, POLR3K, POMP, PON2, POP5, POP7, PPA1, PPIA, PPIB, PPIC, PPIH, PPIL3, PPP1CA, PPP1CC, PPP1R14B, PPP1R16A, PPP1R1A, PPP1R7, PPT1, PRAME, PRAP1, PRC1, PRDX1, PRDX2, PRDX3, PRDX4, PRDX5, PRDX6, PRELID1, PRIM1, PRKCI, PRKDC, PROC, PRODH2, PROS1, PRPSAP1, PRR11, PRSS23, PRSS8, PRXL2A, PSAT1, PSCA, PSIP1, PSMA1, PSMA2, PSMA3, PSMA4, PSMA5, PSMA7, PSMB1, PSMB2, PSMB3, PSMB5, PSMB6, PSMB7, PSMB8, PSMB9, PSMC1, PSMC3, PSMC4, PSMD1, PSMD10, PSMD11, PSMD14, PSMD2, PSMD4, PSMD7, PSMD8, PSME2, PSMG1, PSMG2, PTGDS, PTGES3, PTGR1, PTMS, PTPRF, PTPRK, PTTG1, PTTG1IP, PUF60, PXMP2, PYCARD, QPRT, RAB11A, RAB13, RAB25, RAB2A, RAB5IF, RAB8A, RAC1, RACGAP1, RACK1, RAD21, RAD23A, RAD51, RAD51AP1, RAD51C, RAMP1, RAN, RANBP1, RARRES2, RARS1, RB1CC1, RBBP4, RBBP7, RBBP8, RBIS, RBM17, RBM47, RBP4, RBX1, RCN1, RDH10, RDX, REG4, RER1, RFC1, RFC2, RFC3, RFC4, RFC5, RFWD3, RHEB, RHNO1, RHOA, RHOC, RIDA, RMDN1, RNASE1, RNASEH2A, RNASEH2B, RNASEH2C, RND3, RNF128, RNF181, RNF5, ROMO1, RPA3, RPAP3, RPL22L1, RPL26L1, RPL39L, RPL7, RPL8, RPLP0, RPN1, RPN2, RPS17, RPS27L, RPS5, RPSA, RRBP1, RRM1, RRM2, RRP7A, RTCB, RTL8A, RTN3, RTN4, RTRAF, RUVBL2, RXYLT1, S100A10, S100A13, S100A14, S100A16, S100A9, S100P, SAC3D1, SACK1D, SAE1, SAMD1, SCARB1, SCCPDH, SCD, SCOC, SCP2, SDC1, SDC2, SDC4, SDCBP2, SDF2L1, SDHC, SDR16C5, SEC11A, SEC61G, SELENOH, SELENOP, SEPHS1, SERBP1, SERF2, SERINC2, SERPINA1, SERPINA5, SERPINA6, SERPINB1, SERPINB6, SERPIND1, SERPINE1, SERPINF1, SERPING1, SET, SF3B6, SFN, SFTA2, SGO1, SGO2, SH2D4A, SHCBP1, SHMT1, SHMT2, SHROOM3, SHTN1, SIGMAR1, SIL1, SIVA1, SKA1, SKA2, SKA3, SLC12A2, SLC17A3, SLC25A1, SLC25A11, SLC25A13, SLC25A3, SLC25A39, SLC25A5, SLC38A3, SLC39A14, SLC39A4, SLC39A5, SLC39A7, SLC40A1, SLC43A1, SLC43A3, SLC44A1, SLC44A4, SLC50A1, SLC67A1, SLC6A14, SLIRP, SLPI, SMAD5, SMARCA1, SMC1A, SMC2, SMC3, SMC4, SMC6, SMCO4, SMIM14, SMIM15, SMIM20, SMIM22, SMS, SNAP29, SNCG, SNRNP25, SNRPA, SNRPA1, SNRPB, SNRPC, SNRPD1, SNRPD3, SNRPE, SNRPF, SNRPG, SNTB1, SNUPN, SOD3, SORD, SOX4, SOX9, SPAG5, SPATS2L, SPC24, SPC25, SPCS2, SPDL1, SPINK1, SPINT1, SPINT2, SPP1, SPR, SPTBN1, SPTSSA, SQLE, SQOR, SQSTM1, SRD5A3, SRI, SRM, SRP9, SRPK1, SRSF9, SSBP1, SSNA1, SSR3, SSR4, SSRP1, ST13, ST6GAL1, STARD10, STEAP1, STIL, STK3, STMN1, STMP1, STOML2, SUCLG1, SUMO2, SUMO3, SUPT16H, SUZ12, SYPL1, SYT13, TACC3, TACSTD2, TAF9, TALDO1, TARS1, TATDN1, TCEA1, TCEA3, TCEAL4, TCEAL8, TCEAL9, TCF19, TCF7L2, TDO2, TESC, TEX30, TF, TFAM, TFDP1, TFF1, TFF2, TFF3, TFPI, TFR2, TFRC, TGM2, TIMCC, TIMM10, TIMM13, TIMM8B, TIMMDC1, TIMP1, TIPIN, TK1, TKT, TM4SF1, TM4SF18, TM4SF4, TM4SF5, TM7SF2, TM9SF2, TM9SF3, TMBIM6, TMC4, TMC5, TMCO1, TMED1, TMED10, TMED2, TMED3, TMED9, TMEM106C, TMEM109, TMEM123, TMEM126B, TMEM141, TMEM147, TMEM14A, TMEM14B, TMEM14C, TMEM160, TMEM176A, TMEM176B, TMEM205, TMEM230, TMEM238, TMEM256, TMEM258, TMEM37, TMEM45B, TMEM54, TMEM59, TMEM70, TMEM97, TMEM98, TMPO, TMSB10, TMT1A, TMX1, TNFRSF11B, TNFRSF12A, TNFSF10, TOMM20, TOMM22, TOP2A, TOPBP1, TP53I3, TPD52, TPGS2, TPI1, TPM1, TPM2, TPM3, TPM4, TPR, TPRKB, TPX2, TRAM1, TRAP1, TRAPPC1, TRAPPC2L, TRIAP1, TRIB3, TRIM16, TRIP13, TRIQK, TRNP1, TROAP, TRPM4, TSC22D1, TSFM, TSN, TSPAN1, TSPAN12, TSPAN13, TSPAN3, TSPAN4, TSPAN6, TSPAN8, TSPO, TST, TTF2, TTK, TTR, TUBA1B, TUBA1C, TUBB, TUBG1, TUFM, TXN, TXN2, TXNDC12, TXNDC17, TXNL4A, TXNRD1, TYMS, UBE2C, UBE2E3, UBE2S, UBE2T, UBE2V2, UBXN4, UCHL1, UCHL3, UCHL5, UFD1, UGDH, UGT2B4, UHRF1, UNC50, UNG, UPK1B, UQCC2, UQCC3, UQCR10, UQCRC1, UQCRFS1, UQCRH, UQCRQ, UROS, USP1, VAMP8, VARS1, VBP1, VDAC1, VDAC2, VDAC3, VEGFA, VKORC1, VPS25, VPS28, VPS29, VRK1, VSIG1, VTN, WASL, WBP4, WDHD1, WDR1, WDR72, WDR76, WDR83OS, WEE1, WFDC2, WWP1, WWTR1, XPO1, XPOT, XRCC5, XRCC6, YBX1, YEATS4, YIF1A, YIPF3, YWHAE, YWHAH, YWHAQ, ZCRB1, ZDHHC12, ZDHHC4, ZDHHC9, ZFAND1, ZKSCAN1, ZNF593, ZNF706, ZNHIT1, ZNRD2, ZWINT
Column: Table5.xlsx-Table_S5-2-Unnamed_24

Paper: PMC11649653 (part 19 of 19)
